Gene lists read by software from the paper's tables and supplementary files (Rummagene). Names were converted to human gene symbols, whatever the organism studied; row order is not kept.

Genes (18): APC, BRAF, EGFR, ERBB2, ERBB3, ERBB4, GNAS, HRAS, KRAS, MAP2K1, MAP3K19, MET, NF1, NRAS, PIK3CA, RAF1, RASAL1, TP53
Column: v1.xml-Table_1-Gene

Paper: PMC5489411
